Paper: PMC10178328
Gene lists read by software from the paper's tables and supplementary files (Rummagene). Names were converted to human gene symbols, whatever the organism studied; row order is not kept.

Column: ijms-24-07755.nxml--Biomarker
Caption: database demonstrated that ARHGAP11A was positively associated with the levels of immunosuppressive cells markers (**Table 1**)  Correlations of ARHGAP11A with immune markers level in the TIMER database unadjusted or adjusted by purityCD86CD115CD68IL10INOSIRF5COX2CD163VSIG4MS4A4ACD66bCD11BCCR7KIR2DL1KIR2DL3KIR3DL1KIR3DL2KIR3DL3KIR2DS4HLA-DPB1HLA-DQB1HLA-DRAHLA-DPA1CD1CNRP1ITGAXTBX21STAT4STAT1TNF-αGATA3STAT6STAT5AFOXP3CCR8STAT5BTGFB1
Genes (35): CCR7, CCR8, CD163, CD1C, CD68, CD86, CEACAM8, CSF1R, FOXP3, GATA3, HLA-DPA1, HLA-DPB1, HLA-DQB1, HLA-DRA, IL10, IRF5, ITGAM, ITGAX, KIR2DL1, KIR2DL3, KIR2DS4, KIR3DL1, KIR3DL2, KIR3DL3, MS4A4A, MT-CO2, NRP1, STAT1, STAT4, STAT5A, STAT5B, STAT6, TBX21, TGFB1, VSIG4
